Paper: PMC10716414
Gene lists read by software from the paper's tables and supplementary files (Rummagene). Names were converted to human gene symbols, whatever the organism studied; row order is not kept.

Column: 41467_2023_43592_MOESM7_ESM.xlsx-Supp_Fig_2C_MyHCs-bird; 41467_2023_43592_MOESM7_ESM.xlsx-Supp_Fig_2D_MYLs-bird; 41467_2023_43592_MOESM7_ESM.xlsx-Supp_Fig_2E_PVALBs-bird; 41467_2023_43592_MOESM7_ESM.xlsx-Supp_Fig_2F_mito-bird
Caption: Source Data
Genes (10): ADAM8, SP1, SP2, SP3, SP4, SP5, SP6, SP7, SP8, SP9
